Source: Rummagene, which extracts columns of genes from supplementary tables. Genes are given as human symbols even where the study used another organism, and not in the table's order.

Genes (49): PLEKHH2, COG1, TBC1D4, ATAD2B, PTEN, CCDC18, HPD, SORT1, FAM216A, C2orf42, NBAS, FBXL5, CTTN, FAM187B, HPN, USP14, DOCK8, ADD1, IFRD1, SCMH1, FCRLA, ZNF566, SEC31A, WDR18, PHF20L1, NBN, SP140L, IQCH, UMPS, TMCC1, TMEM259, CENPW, ARMC2, NGDN, TAF3, USP8, USP7, ARIH2, VILL, SYCP2L, GALK2, TMEM17, SPATA2, MRPL48, THOC1, SH3GLB2, RASIP1, PLA2G6, YJU2
Column: pgen.1011014.s025.xlsx-Sheet1-Unnamed_23
Caption: cells, 359 and 411 SNPs, respectively, showed a significant allelic effect (FDR<0.05) (Fig 3B, **S15 Table**)  MPRA allelic effect analysis results.The motif alterations predicted for the variants and variants’ genomic locations (promoter/distal) are additionally shown. Promoter regions were defined as TSS +/- 1kb (GENCODE v38).(XLSX)  Click here for additional data file

Paper: PMC10637723
